Gene lists read by software from the paper's tables and supplementary files (Rummagene). Names were converted to human gene symbols, whatever the organism studied; row order is not kept.

Genes (39): AJUBA APPL2 BEST4 CDH3 CEMIP CLDN1 COL11A1 CPNE7 CST1 ENC1 EPHX4 ESM1 ETFDH ETV4 FOXQ1 GLTP GRIN2D INHBA KLK6 KRT23 KRT80 LARGE2 LRP8 MDFI MMP7 MTHFD1L NFE2L3 NOTUM PEX26 PHLPP2 SIM2 SLC22A5 SLC25A34 SLC51A SLCO4A1 TRIB3 TRIP13 VWA2 WNT2
Column: biomedicines-13-01651.nxml-Table_1-Gene_Symbol

Genes (38): ANKRD36 ANKRD36B ANKRD36C CLDN20 COL6A6 GCNT7 GNAT2 GPR18 GPR82 GRIK1 H1-3 H1-4 H1-5 H2AC11 H2AC13 H2AC20 H2BC13 H2BC17 H2BC18 H2BC4 H2BC6 H2BC7 H3C2 H4C5 INSYN2A KCNC1 LRRN3 LRRTM2 MAK NBEAL1 OMG SHOC1 SPDYE1 SYCP3 TDRD1 TTN ZBTB20 ZNF460
Column: biomedicines-13-01651.nxml-Table_2-Gene

Paper: PMC12292145
